Paper: PMC12647115
Source: Rummagene, which extracts columns of genes from supplementary tables. Genes are given as human symbols even where the study used another organism, and not in the table's order.

Column: or-19-1601511.nxml-TABLE_1-Factor
Genes (10): ALKBH5, FTO, METTL1, NSUN2, NSUN5, RBM15, WTAP, YBX1, YTHDF2, ZC3H13

Column: or-19-1601511.nxml-TABLE_1-Related_genes
Genes (19): ANGPTL3, CD44, CSF2, FOS, HK2, HSPH1, IGF2BP2, IQANK1, ITGB1, JAK1, MOXD1, PPP2CA, SDHAF4, SLC7A5, SOCS2, USP14, YY1, ZC3H13, ZMYM1
